Source: Rummagene, which extracts columns of genes from supplementary tables. Genes are given as human symbols even where the study used another organism, and not in the table's order.

Genes (17): VPS29 RAB7A SNX1 SNX2 STX18 SNX9 GAPDH STX17 ATP6V1D VPS35 VPS26B SNX5 SNX6 VPS16 RAB5A VPS26A SNX3
Column: mbo001131430st2.xlsx-Sheet1-Table_S2
Caption: Oligonucleotide sequences used in this study  Table S2, XLSX file, 0.1 MB

Genes (1345): GSPT2 RAG1 DUOX2 NBEAL1 GJB3 TKTL1 UBQLN1 XPO6 C2CD3 CDK8 HDAC7 ZNF385D EDEM2 PICALM SLC39A2 BIRC7 KRT9 MYH7 DNAH17 CFB COMT ARHGAP1 AJAP1 DDX20 OVCH2 OR1B1 NBPF14 CACNG7 DCLK2 TSPAN10 JMJD4 G3BP2 BIK ADAMTSL4 ZDHHC6 ATAD2 FBXO11 HSPA2 VIM ADAMTS6 MTHFD2 PGPEP1 ITGA8 TEDDM1 CBR1 UNC5C SEC22B ELOVL3 NDUFB6 USP46 SUPT3H KCNE1 KLC2 VPS50 HERPUD2 TPR BPTF CCNT1 BIN1 MAPK13 COL4A3 CLDN10 FGD6 DPYS SLC26A9 MSRA EHD2 SGSM3 RGL4 VIRMA OAZ2 SEMA3A RCAN1 ZNF501 SPDYC FAM90A1 PREB BOK PCDHB4 CRIP1 LMNA ARL2 ALDH9A1 CYP2A6 ITCH ZNF654 DNAH7 DHH MSH4 RAMP3 PCDHGA5 DND1 C1S DDX60 AGER FRG2 KDELR3 AURKB NAXD LEMD3 KCMF1 TDRD1 UIMC1 CHPF2 TJP3 TACSTD2 SERTAD2 BAK1 LRRC3B UMPS BSCL2 CEMIP AP3B1 PPFIA2 UBA7 ACTN2 PAX3 NSFL1C BTD POU5F1 PGAP1 CSRP3 ELOC RNF14 DAZ4 PSRC1 RAI14 BZW1 ZC3H12D EED ZDHHC12 SLC6A20 IFT20 DMGDH BUB1 LRRTM4 BDP1 ABCG2 NYNRIN MBD4 IL4 NCKAP1 CT83 CCDC6 CST7 CRYGA EGR2 TGM6 RSKR CARTPT PTPRA SLC39A4 ACTG2 STMN1 CHEK1 DDX25 MMP2 RNF126 KCNE5 SFRP1 KIAA2013 DVL3 BRAP GP1BB DECR2 RANBP10 TAF1B PXYLP1 CCNJ TMBIM6 RHCE PUS1 TMEM134 TOE1 FBXO2 LCK NF2 FOXD1 ATP6V1A MTMR8 NCAM2 DGKD CPA1 GUCA1C OR4F21 FCRLA BTAF1 GHRL IGBP1 ATP7B KCNH6 HOXB13 INHBA NIP7 LCE3D CFL1 UBE2K PURA CHST11 ALKBH1 CUZD1 LILRA4 CTNNA1 ARHGAP18 CRTAC1 PCDHB13 WNT10B HP1BP3 LRRC1 ASPA CRYGD BTNL2 ELMOD3 TRMT1 MYH9 KLF13 FOXP2 PSME3IP1 PHYH ALAS2 ARRDC1 MAPRE1 COL9A2 ACTB CRACD KANSL1 CLEC2B SEC11A SYP BARX1 B4GALNT1 POLE3 PILRB CYP21A2 MAGEC2 CIB1 LRPAP1 TERF2IP PRRX2 AGXT LMO3 TOP1 AIPL1 SRPX2 ARPC4 OSTF1 MPP1 SPOCD1 KBTBD7 FOXF2 CSGALNACT2 TKTL2 AS3MT NDUFA12 APOL1 TRAM2 ANAPC1 TOB2 ETFDH VWA1 CIPC L3MBTL1 STK4 KCNIP3 PPP1R7 TRMT9B DNTT IFNAR2 LARP1B LZTFL1 MSN BCHE KRTAP19-1 CLCF1 KCNJ2 SCUBE1 BOLA1 ORMDL3 CBX8 POLE4 ZNF341 CDK11A MYPN AHCTF1 TEAD4 TSPAN9 ATAD1 IL6R KRT40 BPHL HNRNPH1 RGMA SH3KBP1 RAD54L2 FBXO40 PRR14 SLC7A7 SPINK5 DYRK1A MAP2 RNF2 CRYAA CD300E ABCB9 EPC1 KL CCNB3 DMTF1 THSD1 CDH2 RCN3 ZYG11B ECM2 NAALAD2 PHYHIPL TEX11 PCDHGB3 ZFAT KRT3 PPEF1 UBOX5 STX3 HTATSF1 ATF7IP2 AHCY RIN1 NCF2 CUL9 RNF32 JMJD8 ODAD3 FIS1 LNX1 PCDHA9 EPS15 DES SIPA1 ZNF529 LAPTM4B ELF4 BIN2 HLA-DRB1 KNDC1 NKX2-1 CIAPIN1 RGS8 ETNK1 ENOSF1 PRND UGT1A5 NECAP1 STOML2 MYOT ANKRD31 ANGEL2 ESR1 MZF1 CD24 APEH SRSF2 CCDC74A DDX31 VILL SIRT2 HEMK1 MMP8 CYRIA CRB1 KCNQ4 HOXC13 SLC36A1 FAM8A1 VCX3A AR GDF9 LRCH3 PTPRN2 SNAI2 ACOT7 PCDHGA12 BFAR SIN3A KRTAP10-2 IWS1 SMPD4 CEBPE ZNF281 MANEA KRTAP6-3 FMO1 FRMD7 ANXA2R FANCI CD274 ALAS1 MMP24 ZC4H2 MSX2 IL9R AAAS GABARAP MAPKAPK2 FUCA1 FNBP1L MS4A1 LMO4 DCTN5 SLC49A4 ATXN2L SERTAD4 PCDH19 LRRN1 GABRB3 DAZAP2 GALR1 PDCD1LG2 OTUD5 TPK1 DNM3 RESP18 GPRASP2 CD5L FEM1A ACAA1 FOXA1 DEPDC1B TUBG2 PI15 RPS6KB2 SMARCAL1 SCHIP1 OSBPL6 PPP1CA ZSCAN18 NDUFAF1 IBSP KIFC3 TRIM54 DPEP1 FBXL5 PHGDH TSHZ3 GPN2 KIF3C TCEAL1 KRT10 YRDC DLST ALDH2 IFNB1 CNGA1 ALX1 PRKCI OSGEPL1 TRPC5 HAPLN2 AMPD3 TRDMT1 MIA COL4A2 SYNCRIP GBP5 ZNF44 USP5 TRIP10 DALRD3 INSM1 CLRN1 CACNA1A SLC4A1 CD68 GRIK4 TK2 SVOP PREX2 RIPK1 ATP6V1D CSDC2 UQCRB EHMT2 SAR1A RNF38 BARX2 VWF SLC9A7 DERA GRIN3A UBE2R2 PEPD CLEC3B SULF1 RNF25 LRP12 ARF1 APOC4 ERO1A YIPF6 ZNF621 AMDHD2 USP33 GDPD2 RHPN2 RHOV FARSA SRSF4 HIGD1B HAND1 CORO1B RRP1B JPT1 RAB3IL1 PLA2R1 MAPDA PMS2 CPN1 WNT4 ID4 TMEM177 ARPC3 IAPP TBR1 TP63 NFKBIE GDI1 SCNN1B PGLYRP4 C1orf116 DNAJB13 BABAM2 TLL1 RCOR3 LPA DOCK9 ZNF747 COL1A1 SSX1 NME4 KCNIP1 AQP3 LRFN1 ZMPSTE24 DOCK10 NTN3 TTLL6 FGFR1 CDC27 ANKRD49 NCOA7 ENHO SLC35C1 HPCAL1 UQCRFS1 USP21 ENGASE ELMO1 CEP41 SLC2A8 COA3 TRMT5 MRPS18A XPA RFX5 TP53INP1 PHF10 TRPS1 ZSWIM2 USP18 DBX2 ATOSA FBXW9 RETREG1 APOL5 CAPZB TLX3 LIMA1 NFE2L3 VPS16 EXTL2 CHRAC1 SLC4A4 ANO2 RDH11 GATAD1 XK ADAMTS1 MYL4 MAST2 SLC5A1 LENEP FRMD8 SERPIND1 ATG12 SLC38A8 PRX NDST2 CDCA4 KCNQ2 FBXW4 ARSD NSMAF GBP4 TTC9 HERC3 AK1 RAD51AP1 FMR1 KRTAP4-5 EYA3 CD84 COLQ TNS2 FIGN H2AC14 RETN STOX2 EFNB1 CTTN KIF26A APOL2 PPP1R21 UPK2 TMPRSS4 ARFIP1 NID2 ATP2A1 TP53I3 GSDMB CPSF3 CXXC4 DIPK1B BRIP1 ETAA1 RELCH VNN2 PCNX2 TVP23B NRCAM SNX9 PPP1R11 IZUMO1 ATP8B3 ZNF609 RCC2 LY96 PPP1R15A NPAS4 PIMREG KIF1B CHCHD3 TRAK2 SKAP2 PLEKHF2 NECTIN3 MED4 RAP1GAP CARF NRIP2 SERPINC1 CAST EIF4G3 CHRDL1 NLRP10 IL36G CLDN12 SERPINE2 C2 SSR1 FAHD2A BICD2 USP44 CEMIP2 BET1 WAC TNFRSF17 PLEKHG4 UBE3B TNS3 AASS POLA1 BLOC1S6 MRPL40 IL13RA1 OGFRL1 RYR2 ATP10A TUSC3 TAS2R42 NOL8 USP20 LRTM1 CACNA1I PTPRU PLSCR2 WDR20 CTSF PLA2G2D NFE2L1 STX12 DMC1 OR10H5 ARFGAP2 TMEM33 ZNF326 OR5K1 PGLS MRRF GKN1 PGAM1 ADH6 ERO1B MIP GTF2A1L CYFIP1 CLN3 TMEM108 TFDP1 MITF CCL22 VPS52 KLHL7 TM2D2 PDZK1IP1 CACNA1H GADD45GIP1 DMKN ZC2HC1B PEX10 HEY1 DDX6 KMT2A SPRY4 CNNM2 KCNC3 PKD2L1 IFNA4 DCPS CASP4 FURIN UBA5 CCDC87 ZNF765 PCDHGA9 ABCC3 PCDH18 SERHL2 TPD52L2 SERPINH1 CLPP CEND1 OR2K2 POGLUT2 TNNI1 SMOX PRDM11 CYLD CGB1 MMP12 WDR97 TUBA1A MEX3C ZNF701 SOST BSPRY CABP5 DVL2 PSAP IFI44 BCOR ELOA2 GAP43 FOXL2 TIPARP SEPTIN7 FBLN1 HINT1 TGFB2 HOMER2 FEZF1 CES2 GALE BRI3BP GLT8D2 ARHGDIA DUSP3 BTF3L4 H3C11 GABRP DEF8 VEZF1 SPINT2 KCNK15 SASH1 EXT2 RIDA NTN4 STYXL1 FKBP11 RTL5 TUBA3E PALM SRRM4 TULP1 GALNT10 CDH19 PCDHGB7 STEAP1 PCDHGA1 VSTM1 TST ZMYND19 UBXN2B PDGFA CHKA CDKN2A RASGRP1 CARMIL1 CD1A NLRP14 BAGE4 AGL CSMD2 ADD3 TRAPPC12 PPP1R1A RUVBL2 TENT5A TFG HNF1A USP1 DUSP9 RNF44 KCNG1 CNTN5 SPAST ALDOA SIGLEC10 MRPS33 RAB6B CCNI PARP4 CTPS1 CPB2 USP2 CCDC121 TSPAN17 CFAP184 SERPINI1 CPN2 ZNF276 ERCC5 GAB3 UFSP1 TM2D3 BRCA1 GDAP2 PPP3R2 ZBTB20 CDCA5 EQTN CTCF FXYD2 UPRT FAM86B1 TLE4 APC RBM28 OR5L2 MNS1 ASPH RNF138 DISC1 BBS7 RABIF EMC4 SMARCD1 SLC39A14 REP15 TMEM35A USP10 SEMA5B AMT MRPS23 ARHGEF28 RBBP6 CCNG1 LGALS7 WNT16 RTN4RL1 MRPS7 RAB7B OR52A5 CDK17 BCAN PDZRN4 ACP1 QPCTL PRCC WDR88 GAR1 NFIC ADI1 XKRX FGFRL1 PLA2G6 OLFML3 OPLAH STAT1 DYDC2 MYLK2 CDH23 KDSR ADNP RBAK CAMP SRSF11 ABHD14B SYMPK NEUROG2 SNX12 MTPAP ZBED5 GATA5 LAS1L SCAMP4 TYMS RAPGEFL1 DLG4 ADAP2 FBXL19 KDM2B KIF2B ZCCHC8 NAT14 ABHD3 MACC1 CD55 RFC4 BSG ACSL6 SLC66A1 PAPPA OTP RUFY3 HYDIN POSTN PAPLN ELAVL2 CAMK2G NOG ZBTB48 EDEM1 CIAO1 ZNF670 PHAX ELAVL4 TM4SF1 DDC GTF2F1 MRPL20 TF VPS29 IFNA2 DHCR7 OASL PPP2R5A ZNF174 HOXB1 ZNF124 TCF19 CEP43 TSGA13 TNFRSF10D EXOSC7 TDRD3 TMEM14B SLC13A3 B3GAT1 IFFO1 MTUS2 DNAJB12 IRF3 SIAH1 CAVIN2 COL4A6 KRI1 HDAC6 CABLES1 THRA SERF1B ARPC5 NPEPPS STAP2 FABP2 SPSB3 TWIST2 FBN3 GAS1 LSM3 STX17 RNF26 FBXO6 APOA2 PRKAB1 HMGB3 DAZAP1 DLX6 OGFR TRPC3 RAD9A NIPBL DHFR LEF1 GLT8D1 PPT2 ERCC4 AGO2 POM121L12 SCP2 RAB7A PPP6R3 OR1J2 PARP16 E2F2 KLRC1 KMT2C DUSP28 DMRT3 CDC45 SMARCA4 PPP4R3A COL6A1 STK32B HLA-C RBM25 CD79A DMRTA2 PAIP2 ADH1C TPT1 MRPS12 BNIP3L EGFL8 CDC23 FBRS COQ4 LAMB1 RCOR1 TRIM62 ERCC1 EXOSC3 NR5A1 USE1 APEX2 TOM1 CRK PASK PLEKHJ1 CDC25C JCAD MYL9 PCDHB7 ADAMTS14 LPXN IGFBP7 ELOB MLH3 VSTM2B BACH2 IFNG CPPED1 ZNF446 SH2D1A MAST1 LRRC20 AXIN1 NUDT10 WASHC2A PCOLCE2 DMAC2L MNX1 RAB21 HBA2 ZNF300 IRF1 MAPT TGM1 MVK RHBG MCTS1 ADIPOR1 PNPLA2 CLCN5 ALDH1B1 CCL21 PIH1D1 YARS2 ORC3 STEAP1B CMPK1 ITGAM PLTP ZFYVE28 TSPAN33 SLITRK2 USP35 ATM METRNL KCNK10 HEBP1 METTL5 CIDEC CREG1 PRDM2 ZNF76 HAMP FNTA ACP5 CCL28 VHL DCHS1 CACNA2D3 SUB1 HEMGN LRP5 FOXRED1 FASN KRABD4 ZBTB33 MUC12 GADD45B GPD1 CORO7 PALB2 POLR1B FAAH USP24 SLC25A21 ARSI THRAP3 LATS1 VPS35 SHBG ZNF493 HEYL SLC2A3 CYP11B2 HOXA13 ABHD14A INPPL1 IRX4 FAR1 RAB5A OR52H1 RNF151 DAB2 FANCL UHRF1 DHRS1 TNFRSF1A EYA4 INTS10 ASAP2 FMO5 SUV39H1 LRP2BP ADGRG5 ABLIM1 UQCRH COL6A2 OR6B1 TLR9 TESK1 SIGLEC11 PTTG1 UPP1 PTPN23 NLN PDIA4 SHF HBB TMPRSS2 SP4 SLC35H1 NPDC1 LYZL6 FIP1L1 ZNF248 PARPBP PRKG1 SCRT2 CYP27A1 COL4A1 PCDHGA11 MED21 GPR158 YEATS2 RBMX2 TRAPPC2L RP2 ZNF397 EYA1 CTNND1 DNMT3A RING1 ACTR3 MYC ANKRD10 BAX NSUN2 TP53BP2 THAP3 TRIM41 DDX3X ENPP1 SACK1D DUSP15 KIAA1210 GJB6 ACADL CACNA1C SLC9A3 RFPL4A CTPS2 FHIP1B ABHD1 ACTR2 EID1 BNIP2 YAF2 ATF6 MYO18A AGPAT2 CRAT STYX UNG CLDN1 TRIM58 SLC37A1 COPS4 CDC42 CRYZL1 NEURL1 PTP4A1 CARD6 MAPK14 SLC7A11 AKR7A2 FBXO3 TMEM186 NUCB1 RTN4 EDN1 ZMYND11 ACVR2A RS1 CCKAR NCOA5 CPT1A SLC43A1 CLDN17 KCNS1 MTRF1L FBP2 PHF21B RAPGEF1 MADD SPATA7 ODAD1 ARPP19 DOLPP1 MED24 COL4A5 RND3 MARVELD3 EML3 G2E3 ARHGAP6 SPC25 DMAC2 IKZF3 PLEKHG3 CCDC60 GRIA1 FLYWCH1 GLRA2 KCTD15 ARHGDIB GAPT NRN1 SERPINB12 SLC26A8 PAN2 PMAIP1 GFI1B TNFRSF9 OGFOD1 ASPHD1 ELAC2 LDHA CARD11 ATP6V1B1 DCLRE1B ANPEP ENPP5 MRPL46 ZNF813 SHB ACY1 INF2 MED13L BSDC1 MACROD1 TOMM7 QRSL1 IQCC RBMS1 PHF21A TNPO2 BMPR2 FOXG1 PTPRC ACSM1 BGN LRRC45 OCEL1 CDC37 GMEB1 CYP27B1 MED15 SEMA4D TPD52L1 CDC25B ZFP69B KIF3A OPALIN KRT23 MOAP1 ZNF454 SSC4D COL17A1 SPOCK3 PNPO PAPPA2 NCBP1 CACNG6
Column: mbo001131430st1.xlsx-Normalized_Vacuole_Count-Gene_Symbol
Caption: complete list of the significant hits along with Gene Ontology (GO) index assignments, see **Table S1**  Annotated gene list for significant siRNA screen hits. Human genes identified in the siRNA screen as having significantly different C. burnetii growth phenotypes after siRNA treatment compared to mock-treated cells are listed within two phenotypic categories: (a) total vacuole counts (normalized to total counts of nuclei) and (b) percent small vacuoles. Z values were assigned and represent a measure of the number of standard deviations an individual (siRNA-treated cells) phenotypic value is away from the mean of the mock-transfected controls. For either phenotypic category, a Z value higher than 2 indicates a significant enhancement over mock-transfected cells, while a Z value lower than −2 indicates a significant reduction. Hits are listed with National Center for Biotechnology Information (NCBI) reference sequence (RefSeq) accession numbers and were assigned GO indexes using the Panther classification system (http://www.pantherdb.org/)  Table S1, XLSX file, 0.3 MB

Genes (619): PTPN12 FBXW9 GPR137 NUDT22 RFXAP ZNF543 MSTN VENTX ANGPT2 GAS1 ERC1 CXCL17 BCAM EHBP1L1 PARP6 AFP GJB6 HCLS1 IER5L RHBDF1 FBN2 ATP6V0E1 ACAD10 IMPDH2 CDK14 PDCD2L ELF4 CGRRF1 TRAF2 MROH2B NCOA5 CEP43 PLEKHO2 DDI2 CARTPT EEF2 WSB1 TRIM24 EPHB1 SPAG6 ATP6V0A1 EPHB2 PCDH8 ZC3H12D CHN1 PELP1 INVS IFNL3 TNNI2 DHDH SLITRK4 FBXL5 SDSL PLD4 PHLDA1 PPP1R3D LCK FTCD DUSP26 UBE2J2 RNF34 CHRNB4 BFAR MRPS26 CHST13 TLR9 FARSA STK10 DPYS NT5M LIMD2 NUDT5 SEC22C FOXN4 SHPRH LANCL2 NFIC ARMCX3 NARF MAP3K6 TMCC2 A2M WASHC3 ACOX2 DRAM2 CNGA1 DNAJC15 PSAP IFI44 PEX12 RCC1L RPS15 ASIP ASB2 ARHGEF17 SLC2A2 CLPX TMEM14B MUC12 FCRLA CRELD1 ACE2 OSGIN1 CCDC57 TLK2 TMEM139 UPK1A AKAP1 RAB11B OR10H5 GYG2 SMAD6 CHRAC1 PGGT1B PDLIM2 ZSWIM5 CAPN2 GRHL3 PPBP SPATA24 ASB6 SERPINB4 TP73 PIGM NDEL1 GATAD1 AQP1 SMPX RNF38 GATA5 MED9 MRPS18A CCNG2 CD209 ARSA MYCN PASD1 CH25H ADCY9 CDK5RAP1 SCARB1 DUSP3 ABCC8 PML SHB ALOXE3 ECHDC1 CBLN1 DNAI7 ERI1 HERC3 SORL1 TCIRG1 PAFAH2 SUPT3H GDF9 ATF6B GPHRB SLC12A7 FASTKD5 BTNL3 WNT16 SOWAHA DTX3L ANP32A OR2T11 AP3M1 APOA1 IP6K1 E2F4 TLE5 PKD2L1 CMTM1 TIMM8B DLGAP3 VSTM2A FRMD8 PPFIBP2 JMJD4 SCAF11 LRP12 LMOD1 TOX RCAN1 MRPS12 TRPC3 AMBRA1 ZNF24 PEX10 CRK OR9H1 CRIM1 FGF23 POPDC3 PTCH2 FHIP2B GPR137C CYP2D6 RING1 FGFRL1 FMO5 MAT2A LARP4 IGFBP3 TTLL6 ARID1A TOMM34 TMEM140 CHIC2 NSMAF CYLD GNB2 SRSF2 GSG1 CDHR3 PRR16 KIFC1 BAIAP2L2 TIMM10 KRABD4 TNFRSF8 EGFLAM ARHGEF26 OVCA2 ZNF750 ENTPD8 SELENOM SERPINB10 TFCP2 AQP11 ELP3 QSOX1 AGO1 JAGN1 STK11 MS4A1 CDH19 RNGTT TNNC1 PHF10 DUX4 COL28A1 CLIC3 SNX16 DLG4 NR2F6 FANCM ANO4 HINT1 CD276 APPL1 SOX10 BBS10 HINT3 FST MTIF2 ABCD3 GALM CARD14 DDX55 ARPP21 STRADB NEGR1 RANBP3L SELENOH CCDC134 PRAMEF8 DDX51 C8A TCN2 ZMYND11 CETN2 SATB1 FBF1 WDFY3 CLDN5 INTS5 CD300E CRIP1 GDNF FEZF1 GABARAP DND1 ZPLD1 DIXDC1 SLC39A4 KRT12 TGFB1 OR4K17 BOLA1 ELAVL2 DLGAP1 BHMT2 FAM133B RLN1 EXTL2 ATP5PD AIFM3 TXK ST6GALNAC5 AIMP1 CBX4 GNMT HOMEZ MTHFD2 PLEKHA1 ZNF426 ERN1 FBXL3 BARD1 TMEM270 COMMD10 ARR3 AMY2A MLANA COL18A1 DISC1 KIF1B IFNA13 APOL2 PDGFRB UIMC1 TMEM179B GAPDH RNF14 KBTBD12 SHARPIN SIRT3 TRAPPC3 ABCC2 FUT5 PTPRU VCY DOCK8 COL15A1 ADGRG5 ZNF837 TMEM106A RAB40C LMO4 TRIM25 H3C2 GNA11 CLDN3 FOXK2 MYEOV NDFIP1 FGF4 COL4A1 OR5AP2 LACRT ACP1 ZNF281 ASGR2 DPP9 CACNB1 HEPH SLA ARHGEF9 FXYD2 ACVR1C UBXN2B TUBA3E FLNB MRPS27 TIMM13 MDK MICAL1 EFNA5 SH3PXD2A USP10 MLKL SRR PPP2R1A CKAP2L MX2 FOXS1 BIRC2 ETFA DZIP1L PAFAH1B1 WDR87 TMEM203 DPEP2 RAG1 TNPO2 SLC49A4 RWDD2A PLAG1 ELP5 AFDN GRB10 OR6B1 ZSCAN26 CNOT4 WNT2B PLA2G3 KLHL14 NHSL3 DDC AGAP3 SPIN3 PKIA POU5F2 MED12 ALDH1L1 APOA4 NT5DC2 MFAP5 PLSCR2 CHFR ABCC3 RFXANK FZR1 LILRB5 CCNT1 NFATC1 KCNJ12 ADAMTS20 CCDC92 ANTKMT CCDC6 BTAF1 SLC50A1 WDR88 EFNB1 KCNK16 ZDHHC4 PAIP2B PTPN22 COL4A2 HLA-B VPS16 EIF2B1 TMF1 FASTKD1 CCN4 CLCN5 ABCG2 DMGDH ATP6V1D SP4 INMT USP51 UBOX5 TMEM150A SVEP1 OVCH2 TRIM52 UHRF1 CD83 MRPL34 IL4R ARRDC2 PENK CEP162 PTPN23 PACSIN2 YIPF6 DCST2 ASCC3 CA8 HLA-DRB1 ACVR2A ZFX TTC1 PPP1R26 MAGEA12 CD47 SLA2 CYB5A NOXA1 CNGB3 CNOT2 SLC6A15 CDK17 ZNF266 CDH17 SLFN12 USP24 MTMR8 DSPP PLXNC1 KRT5 CDHR4 SMAP2 PRR7 WWP1 HECTD3 RTN4RL1 VSTM2B CDC25C FKTN SLC46A2 EEF1A2 FANCD2 IL22RA2 ACSF2 CCL4 RYR1 TMEM69 SALL3 USP13 MMP21 LCN15 FNDC5 RNF44 POLD4 TP53BP1 POU2AF1 IDE CLN3 LILRA4 SBF2 WASHC4 EGR1 MOB4 FAM50A TM4SF18 BRCA1 SIGIRR BSDC1 ERO1A CCDC70 EIF3I KIAA1191 IL1B CORO1B NOMO3 B4GALNT2 HMGB3 TMEM185A PABPC1 NEURL1 ANGPTL2 RUFY3 ALDH1B1 FAM43A TRIM28 MAMDC4 MYL6B KCTD17 STK11IP AKAP10 NRP2 CHN2 GPX6 SIRPA FLRT2 ADSS2 GABRG1 MVK IL1R2 NR0B2 DBI POLR2J CPA1 SARM1 FOXI2 GTF2IRD1 USP5 UBE2J1 USP46 EDEM2 MED24 HOXA6 LEF1 LIN7C MRPL32 GNPDA2 CD81 SCRG1 CKM CPN1 TVP23B H2BC1 FSIP2 KCTD2 TKTL2 SOX9 PAX3 PAK1IP1 COL4A6 SIPA1 SEC23IP KIF20B GABPA BIN3 MDM4 CNNM2 CCDC42 SEC14L1 PNKP LTA IRS2 PTCRA ZNF354C ASPNAT PRKCB TLCD3A ARHGEF10L AASDH AFM AMN1 SLC25A26 USP20 ZNF140 SP1 ETV7 IL36R GAGE1 SH2D6 GTF2A1 F2 KL PARP1 RASA1 CREG1 LARS2
Column: mbo001131430st1.xlsx-Small_Vacuoles-Gene_Symbol

Paper: PMC3560531
